Gene lists read by software from the paper's tables and supplementary files (Rummagene). Names were converted to human gene symbols, whatever the organism studied; row order is not kept.

Genes (11): C12orf57, C7, PLAC8, SUPT20H, C9, C4A, C5, C3, C2, BBS9, C6
Column: sensors-22-01068.nxml--Concepts_of_Acts_and_Omissions; sensors-22-01068.nxml--Concepts
Caption: accessibility is invaluable to help develop appropriate training protocols required to improve pilots’ outcomes. **Table 5**  HFACS variables aggregated and sorted in ranking as determined by aerospace and aviation expertsC1C2C3C4C5C6C7C8C9C10C11C12C13C14C15C16C17C18C19

Paper: PMC8839057
